Paper: PMC11590374
Gene lists read by software from the paper's tables and supplementary files (Rummagene). Names were converted to human gene symbols, whatever the organism studied; row order is not kept.

Column: 10020_2024_992_MOESM1_ESM.xlsx-HPA-Unnamed_1
Genes (145): AACS, AADAT, AARS2, AASS, ABAT, ABHD14A-ACY1, ACAA2, ACADSB, ACAT1, ACY1, ADH1B, ADH1C, ADH6, AGMAT, AGXT2, ALDH18A1, ALDH1B1, ALDH2, ALDH3A1, ALDH3A2, ALDH6A1, ALDH7A1, AMD1, AMT, AOC3, AOX1, ARG1, ARG2, ASS1, BCAT1, BCKDHA, BCKDHB, BPGM, BTD, CAMKMT, CARNS1, CARS1, CARS2, CBS, CHDH, CKMT2, COLGALT1, COQ3, COQ6, CPS1, CSAD, CTH, DAO, DARS2, DBT, DDC, DLST, DMGDH, DPYD, ECHS1, EHHADH, EHMT1, EHMT2, ENPP1, ENPP3, EPRS1, EZH1, EZH2, FAHD1, FARSB, GAMT, GCAT, GCDH, GCSH, GGCX, GLS2, GLUD1, GLUD2, GLYCTK, GNMT, GOT1, GPT2, GRHPR, GSTZ1, HADH, HADHA, HGD, HIBADH, HLCS, HMGCL, HMGCS1, HMGCS2, HOGA1, IARS2, IVD, KMT2B, KMT2D, KMT2E, L3HYPDH, LARS1, LARS2, MAOA, MAOB, MCCC1, MCCC2, MMUT, MTFMT, NAGS, NOS3, NQO1, NSD1, OAT, ODC1, OTC, OXSM, P4HA1, P4HA2, PAH, PCCA, PCCB, PGAM4, PHYKPL, PLOD3, PPCDC, PPCS, PRDM2, PSAT1, PSTK, PYCR1, PYCR3, QARS1, SARDH, SDS, SETD1A, SETD1B, SETD2, SETD7, SETDB1, SETDB2, SETMAR, SMYD2, SRM, SUV39H2, TARS2, TAT, UPB1, VNN1, WARS1, YARS1, YARS2

Column: 10020_2024_992_MOESM2_ESM.docx-0-Gene
Genes (10): ALDH3A1, ALDH6A1, ASS1, BCAT1, CPS1, EZH2, GNMT, HMGCS1, P4HA1, TAT
